Paper: PMC6295275
Source: Rummagene, which extracts columns of genes from supplementary tables. Genes are given as human symbols even where the study used another organism, and not in the table's order.

Column: NIHMS961141-supplement-Supplementary___Appendix__online_only_material__etc__.docx-1-Gene
Caption: with the musculoskeletal and gastrointestinal systems being the next most frequent at 7% each (**Table S1**)
Genes (43): ABCA4, ACTL7A, ASPM, ATRNL1, BBS1, BCKDK, BDKRB1, CAD, CLN6, CNTNAP2, COL6A3, CRYGD, CSPP1, CYP1B1, DHX9, EFTUD2, EXO1, FKTN, FTO, KCNQ2, L1CAM, MYH3, MYH6, MYH7, OTUD4, PDE6B, PLXNA3, PLXNB3, PNKD, POLG, POLR3B, RAB3GAP2, RAG1, RIN1, RPGRIP1L, RUSC1, SCN2A, SDCCAG8, SGSH, SPINK1, WFS1, ZNF462, ZNF513

Column: NIHMS961141-supplement-Supplementary___Appendix__online_only_material__etc__.docx-2-Gene
Caption: with the musculoskeletal and gastrointestinal systems being the next most frequent at 7% each (**Table S1**)
Genes (21): ABCA12, ABCA4, AFG2A, CCDC22, CDHR1, CEP164, CFTR, DCC, DRAM2, DST, F11, FANCD2, LIPE, PIGT, RORC, RSPO4, SHANK3, SIRT2, SLC9A6, TSEN2, TUBGCP6
